Paper: PMC9071857
Gene lists read by software from the paper's tables and supplementary files (Rummagene). Names were converted to human gene symbols, whatever the organism studied; row order is not kept.

Column: CMMM2022-7793946.nxml--Band_number
Caption: the low frequency of F1 to the high frequency of F7 are shown in **Table 1**  Band correspondence tableF1F2F3F4F5F6F7
Genes (5): F5, F2, ATP5PF, F3, F7
